Paper: PMC9036134 (part 12 of 32)
Gene lists read by software from the paper's tables and supplementary files (Rummagene). Names were converted to human gene symbols, whatever the organism studied; row order is not kept.

Column: mmc6.xlsx-TableS5-Unnamed_95
Caption: with increased granularity. We performed MEGENA on the transcriptomic data corresponding to each sex (**Tables S5**)  Table S5. Female ferrets: MEGENA network module composition, related to Figure 4
Genes (173): ACAP3, ANKRD40, AP3S2, ARF5, ARHGAP26, ARID5A, ARL11, ASNS, ATAD1, ATF7IP, AUNIP, BCL2L12, BRD2, C4orf36, CACUL1, CASP8, CASTOR1, CASZ1, CCDC40, CCM2L, CCND3, CCNY, CFLAR, CGAS, CILK1, CMPK2, CMYA5, CREBRF, CROT, CX3CR1, CYTH4, DCBLD2, DPEP1, DTNBP1, DTX3L, DTX4, DUSP5, DYM, DYNLT1, DYRK1A, ECPAS, EIF2AK2, ESYT3, ETNK1, FABP9, FAM184A, FCHSD2, FMNL2, FYB1, GANC, GFM2, GNB4, GPBP1L1, GPD2, GPRASP1, HERC5, HEXD, HLA-DMA, HNRNPF, HOOK3, HSF4, IDO1, IFI44, IFI44L, IFIH1, IFIT5, IL13RA1, IL22RA1, IRF2, IRF2BP2, IRF5, IST1, JAKMIP1, KCNJ11, KIDINS220, LARGE1, LIN7A, LY6G5C, MAGED1, MAMSTR, MAOA, MBNL2, MOV10, MPPE1, MS4A7, MTMR9, MTRES1, MUC1, MXD3, MYCL, MYD88, N4BP1, NISCH, NMI, NUDT9, OAS1, OLR1, OPN3, OSBP2, P2RY1, PARP12, PCNX1, PEX11A, PGBD2, PGM1, PIK3AP1, PKD1L3, PMM1, POLA2, POLDIP2, PORCN, PRPF3, RAB7A, RASGEF1A, RET, RGS11, SCUBE1, SELL, SERINC5, SETD6, SH3GLB2, SHFL, SIDT2, SLC10A6, SLC22A7, SLC25A3, SLC37A1, SLC71A1, SMAD4, SMIM12, SNX11, SP100, SRGAP2, ST8SIA6, STAT1, STAT3, STAT5A, STEEP1, STOML1, SUN1, SUOX, SYNJ2BP, TBC1D1, TBC1D16, TCAF2, TDRD7, TENT5A, TFB1M, TMED8, TNFAIP6, TNFSF15, TNIP3, TRAPPC4, TREX1, TRIB1, TRIM44, TSPAN2, TTC38, TTC9C, VCPIP1, VMA22, VWA5B2, WDFY1, WDR45B, WDSUB1, XRCC6, YAF2, ZCCHC2, ZNF512B, ZNF555, ZNF597, ZNF615, ZNRF1

Column: mmc6.xlsx-TableS5-Unnamed_96
Caption: with increased granularity. We performed MEGENA on the transcriptomic data corresponding to each sex (**Tables S5**)  Table S5. Female ferrets: MEGENA network module composition, related to Figure 4
Genes (43): ABCC1, ADCYAP1R1, ADORA3, ANKFY1, ASCC3, ATP10A, BLTP3A, CAMK2G, CAMSAP3, CARS1, CCDC134, CHST1, CLCC1, CTSO, DDX24, DYNC1H1, EEF1AKMT3, ERAP1, ERAP2, FAM120B, GALK2, HSPH1, IGSF3, ISG20, ITPR1, KPNA4, LTA4H, NOTCH3, NUP153, PSEN2, SFMBT1, SLC7A5, SMC2, TDRD3, TMCC3, TOR1B, TTLL6, TYK2, USP25, VAV3, VPS54, ZBTB22, ZNF774

Column: mmc6.xlsx-TableS5-Unnamed_97
Caption: with increased granularity. We performed MEGENA on the transcriptomic data corresponding to each sex (**Tables S5**)  Table S5. Female ferrets: MEGENA network module composition, related to Figure 4
Genes (249): ABCD1, ACSF2, ADD3, ALAS1, ALDH3A2, ALOX12, ANKS1A, AP3B1, ARHGAP27, ASAP2, ASH2L, ATG14, ATP13A1, B3GNT3, B3GNT4, BAHCC1, BATF, BATF3, BBS7, BCAP31, BCL3, BIRC3, BKGD, BMAL2, BOK, BUD13, CAAP1, CALCOCO2, CCDC120, CCDC24, CCR8, CD14, CD81, CDA, CDC42EP2, CDHR3, CDK8, CFAP69, CHAD, CHSY1, CKMT2, CLINT1, CNIH2, COMP, COPG2, COX6A2, CRNKL1, CSNK1G2, CSPG5, CSRNP1, CTBS, CTSB, CYB5R1, DESI1, DHDH, DHX40, DLGAP4, DNAJB12, DZANK1, EEF1AKMT1, EFCAB5, EFNB2, EHD1, EHD4, EIF4E2, ELAC1, ELMO2, EPHB6, ETV6, EXOC2, FAIM, FAM193B, FAM227B, FAN1, FBH1, FKBP15, FLOT1, GADD45B, GLYR1, GMNN, GOLGA7B, GPAT4, GRIPAP1, GSDMD, HACL1, HAT1, HAUS1, HBEGF, HELLS, HELQ, HIP1, HIVEP3, IER3, IFT57, IKZF4, IL16, IL27, IL2RA, IL4I1, IL7, IMMT, ITGB3BP, KAT2A, KCMF1, KCTD13, KEAP1, KIF5C, KLF15, KLF3, KLHL25, LAMB3, LAMP1, LARP1B, LPXN, LRCH4, LRRC42, LRRC59, LRRC8A, LSM11, LTC4S, LUZP1, MACIR, MAEA, MLC1, MORF4L1, MSN, MSRB3, MTHFR, NAB1, NAGLU, NAPA, NCSTN, NDEL1, NFKB2, NFKBIE, NOTCH1, NPRL3, NR2C1, NR4A1, OCIAD2, OSM, OXSM, PAK1IP1, PBX2, PGPEP1, PIK3C2A, PIM1, PLAGL2, PLEKHM1, PLOD3, POGLUT2, PPM1B, PPP6R1, PRIM2, PRKCZ, PTGER2, PTK2B, RASSF2, RAVER1, RBM22, RELA, RERE, RETSAT, RFX5, RGS3, RHBDF2, RHOD, RNF6, SAMD15, SARM1, SBNO2, SCARB1, SCARB2, SEC24C, SELPLG, SERINC3, SEZ6L2, SH2D3C, SH3BP2, SHC1, SIGLEC1, SLC12A2, SLC15A3, SLC25A37, SLC35A2, SLC35F6, SLC35G2, SLC45A4, SLC5A10, SLIT1, SMPD3, SNAP29, SPEF1, SPESP1, SQSTM1, SRBD1, STARD13, STARD3, STRIP2, STX17, TAPBP, TAPBPL, TASL, TCP11L2, TECR, TMBIM1, TMBIM6, TMEM140, TMEM185B, TMEM248, TMEM268, TMEM62, TNFRSF14, TNFRSF1A, TNIP1, TOP1, TOR3A, TOX4, TRAF1, TRPC1, TRPM5, TTC21B, USP35, USP4, USP47, VAC14, VASH2, VGLL4, VPS26C, WBP1L, WDR53, WDR55, WWP2, XYLB, YWHAG, ZBTB49, ZC3H12A, ZC3H3, ZC3H4, ZDHHC3, ZFP36, ZFP62, ZMYM2, ZNF143, ZNF182, ZNF185, ZNF300, ZNF354A, ZNF449

Column: mmc6.xlsx-TableS5-Unnamed_98
Caption: with increased granularity. We performed MEGENA on the transcriptomic data corresponding to each sex (**Tables S5**)  Table S5. Female ferrets: MEGENA network module composition, related to Figure 4
Genes (57): ACSS3, ARRDC3, ATXN7, B4GALT3, BAZ1A, BCL9, BIN1, BMP2K, BRAF, C21orf91, C9orf72, CAMKMT, CCNE2, CDK5, CELF2, CEP170, CHD1, DEPP1, DNAJC17, ENTPD4, ETV2, GALT, GIT1, IFT52, ITPRID2, JAK2, KALRN, LCT, LGALS8, MRPS5, ORC2, OSBPL9, PARP8, PDE4B, PIK3CA, PLSCR5, PTCH2, RAB21, RIPK1, ROM1, RPUSD3, SAT1, SMUG1, SNX21, SUFU, TAB2, TAB3, TENT4B, TET2, TMEM150C, TMEM97, TRIM3, VPS13A, WDR44, WIPF1, XPO1, YWHAZ

Column: mmc6.xlsx-TableS5-Unnamed_99
Caption: with increased granularity. We performed MEGENA on the transcriptomic data corresponding to each sex (**Tables S5**)  Table S5. Female ferrets: MEGENA network module composition, related to Figure 4
Genes (57): ACOX2, ARL14, BLOC1S5, CBY2, CD5L, CDKN2AIP, CFAP70, CLEC10A, CMTR1, CNOT8, CTNNAL1, CYP27B1, DERL2, DESI2, DHCR7, EDAR, EGFL6, FAM3B, GINS4, GTF2B, HCAR1, IGFBP4, IL6, ING2, INSIG1, IRS1, ISLR, KCP, MAGI3, MAP3K8, MDK, MGAT2, MLXIP, MRAP2, NTPCR, OVGP1, P2RY14, PAIP1, PHF11, PHTF1, PRKRIP1, PXMP2, RNF20, S100A16, SLC25A23, SLC25A4, TAGAP, TCTN3, THAP1, TNFAIP3, TRIM38, TTC31, TTC39C, TXNL4B, TYW2, WDR25, ZFHX2

Column: mmc6.xlsx-TableS5-Unnamed_100
Caption: with increased granularity. We performed MEGENA on the transcriptomic data corresponding to each sex (**Tables S5**)  Table S5. Female ferrets: MEGENA network module composition, related to Figure 4
Genes (136): ABCG2, ABHD8, ACOX3, AGPAT3, AKAP7, ANKRD13A, ARCN1, ARHGAP15, B3GNT2, BRME1, BTC, C2CD5, CAPN10, CASP7, CC2D1A, CCDC186, CD164, CD47, CDK17, CEP135, CLCN3, CLDND1, CLEC1A, CLEC2D, CLEC7A, CLIP1, COPS6, CRYZL1, DNAJC13, DPP9, DRC4, DUSP7, EDARADD, EEA1, ELP6, ENPP4, EPB41L2, EPC2, ERCC1, FAM3A, FBXO34, FKBP9, FLI1, FMR1, GABPB1, GNA14, HCFC2, HECTD3, HHEX, HIPK3, IQCE, IQUB, ITGA10, KCNAB2, KIF5B, KLRF2, KYAT1, KYNU, LMBR1L, LONRF1, LSM14A, MAN1A1, MARCHF5, MED29, MIER1, MORC3, MRPS18B, NCBP1, NUS1, PAFAH1B1, PAK1, PARP4, PDE1B, PDE2A, PELI1, PEX11B, PEX5, PLEKHF2, PNPT1, POPDC2, PPM1F, PPP2R2A, PPP2R5D, PSD, PTBP3, RAD50, RBM11, RBM43, RBMX, RDH5, RHOT2, RIMOC1, RNF115, RNF138, RNF139, RPL3L, RPS6KB2, RSRC2, SACK1G, SASS6, SCO2, SCYL1, SENP8, SGSM3, SLC26A2, SLC38A2, SNX6, SPATA31F1, SRSF10, STARD7, STX12, TBC1D25, TBK1, TENT2, TENT4A, TFF1, TMC5, TMEM161A, TMEM39B, TPD52, TSFM, TTC33, TTLL1, TXNIP, UBE2A, UBE2G1, UBE4B, UGCG, USP15, VAPA, VPS11, VTA1, WDR6, XRCC1, ZFAND4, ZNF140

Column: mmc6.xlsx-TableS5-Unnamed_101
Caption: with increased granularity. We performed MEGENA on the transcriptomic data corresponding to each sex (**Tables S5**)  Table S5. Female ferrets: MEGENA network module composition, related to Figure 4
Genes (56): ADAM19, ANKRD66, AP3M2, ATP6V0E2, C1QTNF6, C3orf38, CA4, CCDC77, CMTR2, COQ2, CPT2, CRYBG3, DENND1A, DPYSL2, DR1, FAF2, FN3K, GLT1D1, HLTF, HSDL1, ITGA5, KCTD21, L3MBTL3, MPP1, MSRB2, NHSL3, OSTF1, PARP11, PARP15, PGM2L1, PHKG2, PPP4R3B, PTPN11, RAB37, RGS14, RHBDL1, SCLT1, SESN2, SLC16A6, SMIM24, TCF4, TENM3, TIFA, TLR7, TP53I13, TRAF7, TRIM22, TRIM36, TSR1, VDR, WDR41, WDR5, ZNF175, ZNF197, ZNF549, ZNF654

Column: mmc6.xlsx-TableS5-Unnamed_102
Caption: with increased granularity. We performed MEGENA on the transcriptomic data corresponding to each sex (**Tables S5**)  Table S5. Female ferrets: MEGENA network module composition, related to Figure 4
Genes (11): BFAR, CDC25C, CNP, DNPEP, EIF6, ERP29, RGMB, SIRAL1, SYT8, VAMP5, ZBTB9

Column: mmc6.xlsx-TableS5-Unnamed_103
Caption: with increased granularity. We performed MEGENA on the transcriptomic data corresponding to each sex (**Tables S5**)  Table S5. Female ferrets: MEGENA network module composition, related to Figure 4
Genes (19): ADGRE5, COLQ, CPEB3, CRACR2A, CSNK2B, DDX39A, ELMO1, FAM78A, HECA, KHDRBS1, MCM9, NCOA3, PRRC2B, PSMD5, SLX4IP, SYAP1, TGFB2, TSTD2, ZC3HAV1

Column: mmc6.xlsx-TableS5-Unnamed_104
Caption: with increased granularity. We performed MEGENA on the transcriptomic data corresponding to each sex (**Tables S5**)  Table S5. Female ferrets: MEGENA network module composition, related to Figure 4
Genes (13): C4orf33, CASP9, CHORDC1, KATNB1, KLHL18, MED31, NFS1, PTGES3, SLC10A3, SLC41A1, TMEM86B, VRK2, WDTC1

Column: mmc6.xlsx-TableS5-Unnamed_105
Caption: with increased granularity. We performed MEGENA on the transcriptomic data corresponding to each sex (**Tables S5**)  Table S5. Female ferrets: MEGENA network module composition, related to Figure 4
Genes (19): CCNL1, FKBP2, IBTK, INTS8, KANSL1L, KLHL26, LRIF1, MRPL10, NEK7, NSL1, ORC4, PRMT2IP, RNF168, SCAF11, SKIL, TATDN1, UBR1, VPS13C, VRK1

Column: mmc6.xlsx-TableS5-Unnamed_106
Caption: with increased granularity. We performed MEGENA on the transcriptomic data corresponding to each sex (**Tables S5**)  Table S5. Female ferrets: MEGENA network module composition, related to Figure 4
Genes (18): ANAPC5, BBS9, CCNQ, CHRNE, FAM185A, HERPUD1, IGSF22, KCTD7, MNDA, MYLIP, PLD2, PXK, RAD52, RDM1, SBF2, USP42, YDJC, ZBTB18

Column: mmc6.xlsx-TableS5-Unnamed_107
Caption: with increased granularity. We performed MEGENA on the transcriptomic data corresponding to each sex (**Tables S5**)  Table S5. Female ferrets: MEGENA network module composition, related to Figure 4
Genes (12): ASXL1, DEF6, GDAP2, MAP4K2, PEX16, PTP4A1, RASAL3, STUB1, TM7SF3, UBXN1, VPS37A, WAS

Column: mmc6.xlsx-TableS5-Unnamed_108
Caption: with increased granularity. We performed MEGENA on the transcriptomic data corresponding to each sex (**Tables S5**)  Table S5. Female ferrets: MEGENA network module composition, related to Figure 4
Genes (13): ADCY4, ARAP3, ARRB2, DHRS9, HDDC2, HIF3A, HNF1B, MAP3K15, MYBPC3, NPM2, PLCB2, SYNE1, UBAC2

Column: mmc6.xlsx-TableS5-Unnamed_109
Caption: with increased granularity. We performed MEGENA on the transcriptomic data corresponding to each sex (**Tables S5**)  Table S5. Female ferrets: MEGENA network module composition, related to Figure 4
Genes (51): AAAS, ACTR3C, ADGRF3, APH1B, ARHGAP29, CAB39, CAB39L, CCDC50, CCSER2, CD1D, DCST2, DHX57, GDI1, GDPGP1, GPR132, GTF3A, KCTD6, LEPROT, LYN, MAFF, MAGEH1, METTL18, MINDY2, MRPL46, MSH6, NICN1, NOD2, NUCB1, NUCLEOLIN, PRKCB, RASAL1, RBBP7, RNF169, RTN4IP1, SF3A3, SH2B3, SLC2A13, SLC67A2, SLC9A1, SLF1, STARD5, STK24, TARBP1, TFE3, TRAF3IP3, TTC4, UBA2, WRNIP1, YPEL1, ZNF227, ZW10

Column: mmc6.xlsx-TableS5-Unnamed_110
Caption: with increased granularity. We performed MEGENA on the transcriptomic data corresponding to each sex (**Tables S5**)  Table S5. Female ferrets: MEGENA network module composition, related to Figure 4
Genes (12): ASAP1, BDH2, BEX4, CCDC107, DBR1, DOCK8, ELF4, FAM13A, NCOA1, NFKB1, RGN, RPS6KA2

Column: mmc6.xlsx-TableS5-Unnamed_111
Caption: with increased granularity. We performed MEGENA on the transcriptomic data corresponding to each sex (**Tables S5**)  Table S5. Female ferrets: MEGENA network module composition, related to Figure 4
Genes (10): ABCC5, ATP6V1F, C12orf71, CHURC1, FIRRM, GAREM1, IGSF10, STARD9, TGIF2-RAB5IF, TNC

Column: mmc6.xlsx-TableS5-Unnamed_112
Caption: with increased granularity. We performed MEGENA on the transcriptomic data corresponding to each sex (**Tables S5**)  Table S5. Female ferrets: MEGENA network module composition, related to Figure 4
Genes (135): ABCC6, ADIPOR2, ADRB2, AGK, AGPAT4, ALDH1A1, ALPK1, ANO8, AOAH, APBB1, ARHGEF11, ARSB, B4GALT6, BATF2, BCL2L14, BIRC5, C11orf52, CACNB1, CALCR, CALR, CASP12, CCDC154, CD86, CELSR2, CIAO2B, CKS1B, CNOT11, CNTLN, COMMD7, COMMD9, CPTP, CRHBP, CSNK2A2, CXCL10, CXCL11, CXCL9, CYBB, CYSLTR1, DOCK7, DRAM1, DUSP3, DUSP6, EFCAB8, EGR2, EIF2B4, ENTPD1, EPB41L3, FLVCR2, FOSB, GAL3ST4, GALNT3, GBP6, GDA, GORASP2, GPR31, GSDME, HEATR5A, HMOX1, HSD17B4, HSP90B1, HSPA5, IL10, IL17REL, KIAA2012, KIF1A, KLC1, L1CAM, LAP3, LDLRAP1, LY86, MAP2, MAP2K6, ME1, MFSD11, MIDEAS, MSR1, MTMR2, MYO16, NBN, NCR2, NLRP1, NLRP3, NPR1, NPR2, NSUN6, OPTN, OR51E2, OSBPL11, P2RY6, PACSIN3, PCDHGA7, PDCD1LG2, PDGFB, PDIA3, PIGT, PIWIL4, PLCB3, POLR1G, POLR3G, PPA1, PPFIA3, PTPRB, RBBP8, RELL1, RGS1, RHBDD1, RIC3, RIN2, RNF41, RUFY3, SDHC, SHMT1, SLC25A27, SOAT1, SPAG17, SPART, STING1, TACC2, TARS3, TBC1D12, TDRD15, TEP1, TFEC, TFG, TMEM141, TMEM150B, TMEM273, TMEM38A, TRABD2A, TTC29, TXN2, UEVLD, USP51, VWA5A, WIPF3

Column: mmc6.xlsx-TableS5-Unnamed_113
Caption: with increased granularity. We performed MEGENA on the transcriptomic data corresponding to each sex (**Tables S5**)  Table S5. Female ferrets: MEGENA network module composition, related to Figure 4
Genes (42): ADA2, ADAMTS13, AGTPBP1, CACFD1, CADM1, CARD9, CASKIN2, CCDC39, CCDC57, CCDC88A, CCR2, CCR5, CD244, COL4A2, CORO6, CRACR2B, DAGLA, DNMT3B, FAM217B, FOS, H1-0, HMGA2, LCLAT1, LRG1, MAP3K6, MPDU1, MUC5AC, NACAD, NIBAN1, NR2C2AP, PRKACA, RASEF, RHBDL2, RRS1, SERPINB7, SLC2A9, SLC36A4, SLC6A12, TRPV4, TXNDC11, VCAN, XPNPEP2

Column: mmc6.xlsx-TableS5-Unnamed_114
Caption: with increased granularity. We performed MEGENA on the transcriptomic data corresponding to each sex (**Tables S5**)  Table S5. Female ferrets: MEGENA network module composition, related to Figure 4
Genes (9): CD80, CHAF1B, DNAJB11, HYOU1, MMS22L, PDIA4, PDIA6, STT3A, XBP1

Column: mmc6.xlsx-TableS5-Unnamed_115
Caption: with increased granularity. We performed MEGENA on the transcriptomic data corresponding to each sex (**Tables S5**)  Table S5. Female ferrets: MEGENA network module composition, related to Figure 4
Genes (31): ACTL6B, AHCTF1, ASB2, CASS4, CD101, CD300E, CTTN, EMB, FAR2, FSTL1, FUNDC1, GPA33, HAL, HECW2, HPN, JAML, KLF7, NCR3LG1, PPP3CA, RNF144A, SH3RF1, SHLD2, SLC12A4, SLC25A43, SLC26A6, SOAT2, SPP1, TCN1, TMEM164, TREML2, VPS25

Column: mmc6.xlsx-TableS5-Unnamed_116
Caption: with increased granularity. We performed MEGENA on the transcriptomic data corresponding to each sex (**Tables S5**)  Table S5. Female ferrets: MEGENA network module composition, related to Figure 4
Genes (103): ACSL4, ACYP2, ADAMTS14, ANKRD23, AQP3, ARF4, ASNSD1, ATP8B4, ATXN7L3B, C3orf18, CADM4, CD302, CDC25B, CDH20, CHCT1, CHMP6, COPZ2, CPQ, CTLA4, CXCR3, DDX55, DGKH, DYNLT3, ECSIT, ELOVL5, FAF1, FAM20B, FCER1G, FNIP2, GNS, GPC2, GPR25, HTATSF1, IL40, IRAK2, ITGA4, ITPKA, JCAD, KIF3A, KRABD3, KRT19, LAMP2, LAS1L, LDOC1, LIN7B, LSG1, LYPLA1, MAP2K4, MBTPS1, MET, NCKAP5L, NFE2L2, NOP9, NPTN, NSMF, NTHL1, PCGF5, PCTP, PERM1, PIK3R6, PJA2, PMM2, POLD1, PPT1, PRADC1, PRKAR1A, PRUNE2, PSMB2, PSTK, QTRT1, RAB32, RAB9A, RABL3, REEP5, RHEB, RIBC1, RNFT2, RTN4, RWDD2A, SCYL2, SEMA3C, SEPHS1, SH3GLB1, SHPK, SLC30A1, SLC8A1, SNAP23, SNX22, ST14, STAU1, STK3, TLN2, TPM2, UGP2, USP12, USP14, USP8, VAPB, VMP1, VPS4B, ZBTB48, ZNF317, ZP1

Column: mmc6.xlsx-TableS5-Unnamed_117
Caption: with increased granularity. We performed MEGENA on the transcriptomic data corresponding to each sex (**Tables S5**)  Table S5. Female ferrets: MEGENA network module composition, related to Figure 4
Genes (43): AATF, ABCB9, ARHGAP33, BCL2, BCL9L, CNTF, DDX56, DLG4, ERCC6, FAM114A2, FCHO1, GALC, H3-3B, INPP5F, IP6K3, JADE2, KDM2B, KLC2, LLGL2, MALT1, MED15, MKS1, MLLT6, MUTYH, NALF2, NEMP2, NLRC3, NRXN2, PPP1R16B, PRSS27, SERPINE1, SLC75A1, SLC7A6, SNCB, SPG21, TAF1A, TM7SF2, TMEM109, TRIM13, UBTD2, USP27X, ZNF777, ZSCAN20

Column: mmc6.xlsx-TableS5-Unnamed_118
Caption: with increased granularity. We performed MEGENA on the transcriptomic data corresponding to each sex (**Tables S5**)  Table S5. Female ferrets: MEGENA network module composition, related to Figure 4
Genes (63): ACOT9, ARHGAP30, ATG101, CARD14, CARF, CASC3, CDV3, CEP44, CFAP97, CIBAR1, COPG1, COPS3, CRKL, DCUN1D3, DHX16, DHX38, DHX8, FADD, GMPS, HCLS1, HDHD2, INTS13, IP6K1, ITGB7, LRPPRC, METTL25, MRPS22, MTRF1L, MUL1, NAA35, NIPSNAP2, NRBF2, PCGF6, PDCD5, PKP4, POLB, POLDIP3, PTPN6, RAB11FIP4, RAC2, RASSF5, RFFL, RMI1, RNF220, RUNDC1, SAMD10, SC5D, SCFD1, SNRK, SNX14, SPRYD3, SUSD6, TAF1D, TEDC2, TEKT2, TMUB2, TSPAN17, UBE2Q1, UFSP2, USP19, UTP4, ZFYVE27, ZNF19

Column: mmc6.xlsx-TableS5-Unnamed_119
Caption: with increased granularity. We performed MEGENA on the transcriptomic data corresponding to each sex (**Tables S5**)  Table S5. Female ferrets: MEGENA network module composition, related to Figure 4
Genes (10): ALG6, COMMD3, FRA10AC1, METTL5, METTL6, MFN1, NFE2L1, SLC25A14, SMG5, ZNF641

Column: mmc6.xlsx-TableS5-Unnamed_120
Caption: with increased granularity. We performed MEGENA on the transcriptomic data corresponding to each sex (**Tables S5**)  Table S5. Female ferrets: MEGENA network module composition, related to Figure 4
Genes (44): ARHGAP39, B9D2, C16orf54, CAPN3, CBX4, CDC42EP4, CHGB, CLTA, CREBZF, DISP1, EIF2AK4, FBXO7, FRMD8, FZD7, HLX, HSD17B1, IARS2, IER2, IER5, INO80E, ITPRIP, JUNB, LETMD1, MARCKSL1, MIDN, MOCS3, MPST, OGFOD1, PNRC1, PRRC1, PRSS57, RGS19, RNPEP, SDAD1, SLC60A1, SMARCAL1, STK11IP, SUPT7L, TLNRD1, USB1, ZCCHC17, ZFP69, ZMYM6, ZNF213

Column: mmc6.xlsx-TableS5-Unnamed_121
Caption: with increased granularity. We performed MEGENA on the transcriptomic data corresponding to each sex (**Tables S5**)  Table S5. Female ferrets: MEGENA network module composition, related to Figure 4
Genes (22): ABHD14A, ACOX1, ALDH6A1, CACNA1A, CCDC97, CFAP418, DCDC2B, DENND4B, DUSP16, FBRS, GSE1, LRATD2, MNT, NRBP1, PARVG, PPP2R2D, SERPINF1, SLC16A5, SLC35B2, TRIM56, ZDHHC9, ZNF628

Column: mmc6.xlsx-TableS5-Unnamed_122
Caption: with increased granularity. We performed MEGENA on the transcriptomic data corresponding to each sex (**Tables S5**)  Table S5. Female ferrets: MEGENA network module composition, related to Figure 4
Genes (11): ABCC4, ACAD11, BANP, CLASP2, DEDD2, ITPRIPL2, MAPKAP1, MCUR1, MID1IP1, MOB3A, TNFSF14

Column: mmc6.xlsx-TableS5-Unnamed_123
Caption: with increased granularity. We performed MEGENA on the transcriptomic data corresponding to each sex (**Tables S5**)  Table S5. Female ferrets: MEGENA network module composition, related to Figure 4
Genes (11): ADAM15, DDO, ELANE, HOMER3, KIF26A, MFSD12, MROH1, SLC39A1, TMED3, TMPRSS9, VEGFB

Column: mmc6.xlsx-TableS5-Unnamed_124
Caption: with increased granularity. We performed MEGENA on the transcriptomic data corresponding to each sex (**Tables S5**)  Table S5. Female ferrets: MEGENA network module composition, related to Figure 4
Genes (58): ACAD8, ADH4, AIDA, AZI2, BRIP1, CCNE1, CLPS, CSNK1E, DBN1, DCTN2, DMD, DOCK10, DYNC2I2, ELF1, ELP3, EPHX3, ERRFI1, FES, FOXJ2, FUBP1, GCNA, HP1BP3, IFI30, IKZF2, IMPDH1, LDAH, MAX, MDM2, MIIP, MINDY1, ORC6, OTUD4, PLA1A, PPEF2, REPS1, REV3L, RGL2, RGS22, RIF1, RRM2B, RSBN1L, SEC31A, SLC29A1, SLC2A12, SLC30A4, SMCHD1, SNUPN, STAP1, TATDN3, TLK2, TMEM131L, TMEM185A, TNPO1, TPST2, TRMO, WDR19, ZEB1, ZNF382

Column: mmc6.xlsx-TableS5-Unnamed_125
Caption: with increased granularity. We performed MEGENA on the transcriptomic data corresponding to each sex (**Tables S5**)  Table S5. Female ferrets: MEGENA network module composition, related to Figure 4
Genes (37): ADGRE2, AGRN, AHCYL2, AMOTL2, B3GALNT2, DDX59, DOP1B, EZR, FAM234B, GAS6, GRK5, HDAC6, IRF3, JPT1, KLHL6, MDC1, MVB12B, NEK8, NFATC1, NFX1, NKTR, NMUR1, P2RX7, RUNX3, SETDB1, SIDT1, SLC17A9, SLC25A28, SOX4, TAF8, TLE4, TRIM4, UNC45B, UVRAG, YTHDF2, ZFP90, ZNF75D

Column: mmc6.xlsx-TableS5-Unnamed_126
Caption: with increased granularity. We performed MEGENA on the transcriptomic data corresponding to each sex (**Tables S5**)  Table S5. Female ferrets: MEGENA network module composition, related to Figure 4
Genes (11): ARID2, CASP8AP2, DET1, GTF2A1, HSF2BP, RANBP2, RBM26, SBNO1, UBA6, UBE3A, ZNF292

Column: mmc6.xlsx-TableS5-Unnamed_127
Caption: with increased granularity. We performed MEGENA on the transcriptomic data corresponding to each sex (**Tables S5**)  Table S5. Female ferrets: MEGENA network module composition, related to Figure 4
Genes (18): ADGRG5, CCDC86, CCR3, CDK5R1, CRTAM, CYP2B6, DHRS7, EPN2, F12, FAAH, FCRL3, IGFBP6, IL5RA, OXER1, PLEKHA6, RBP1, SERPINB2, TRIM69

Column: mmc6.xlsx-TableS5-Unnamed_128
Caption: with increased granularity. We performed MEGENA on the transcriptomic data corresponding to each sex (**Tables S5**)  Table S5. Female ferrets: MEGENA network module composition, related to Figure 4
Genes (7): AHR, ARHGDIB, EPO, FGL2, IVNS1ABP, PMCH, WDR77

Column: mmc6.xlsx-TableS5-Unnamed_129
Caption: with increased granularity. We performed MEGENA on the transcriptomic data corresponding to each sex (**Tables S5**)  Table S5. Female ferrets: MEGENA network module composition, related to Figure 4
Genes (12): ATP11B, BAZ2B, CDC14A, CERS6, FAR1, IMPG2, MGAM, MPZL1, PHF20L1, UBR2, USP3, WWP1

Column: mmc6.xlsx-TableS5-Unnamed_130
Caption: with increased granularity. We performed MEGENA on the transcriptomic data corresponding to each sex (**Tables S5**)  Table S5. Female ferrets: MEGENA network module composition, related to Figure 4
Genes (15): CXCL14, CXCL8, FAM131B, FBXO33, MECR, NUDT4, PDCL, PRNP, PTGS2, RGS2, TBX6, TCTN2, THAP8, TOB1, UQCC1

Column: mmc6.xlsx-TableS5-Unnamed_131
Caption: with increased granularity. We performed MEGENA on the transcriptomic data corresponding to each sex (**Tables S5**)  Table S5. Female ferrets: MEGENA network module composition, related to Figure 4
Genes (55): AHSP, ALAS2, ASB1, ASIC4, BPGM, CARHSP1, CDK2AP1, CLIC2, CTSE, DNAJA4, DNAJB2, ELMO3, FECH, FKBP8, GCH1, HBB, HBQ1, HBZ, IFRD2, KEL, LGALS1, MARCHF3, MIMS2, NANP, NCOA4, NECTIN1, NGEF, PAQR9, PHOSPHO1, PKLR, PRDX2, SCGB1A1, SEPTIN4, SESN3, SLC25A39, SLC38A5, SLC4A1, SMYD1, SNCA, SORBS1, SOX6, SPECC1, SPINK4, SPTA1, TENT5C, TMCC2, TMT1A, TPT1, TRIM58, TSPAN33, TXNL1, UBA52, VPS45, WFDC1, ZG16

Column: mmc6.xlsx-TableS5-Unnamed_132
Caption: with increased granularity. We performed MEGENA on the transcriptomic data corresponding to each sex (**Tables S5**)  Table S5. Female ferrets: MEGENA network module composition, related to Figure 4
Genes (16): ABI3, ARL4A, BLVRB, CFAP68, CMC2, GCAT, GNA12, GUK1, HAGH, HEBP1, MED28, NDUFS3, PCBP2, PTDSS1, STOML2, YBX1

Column: mmc6.xlsx-TableS5-Unnamed_133
Caption: with increased granularity. We performed MEGENA on the transcriptomic data corresponding to each sex (**Tables S5**)  Table S5. Female ferrets: MEGENA network module composition, related to Figure 4
Genes (44): ABCB6, ALAD, AMFR, AP2A2, ASCC2, BICD1, CALCOCO1, CLUH, CNPPD1, CRAT, CUL4A, EIF3B, ELAVL1, FAM117A, FN3KRP, FRRS1, GLMP, HAX1, HDHD3, HYAL3, IKZF1, MEMO1, MFHAS1, MICAL2, MIEF2, MPND, NAA30, NAP1L4, NARF, NSD2, NUP214, PABPC3, PLCL2, PTPA, RAB3IL1, RAD23A, RASSF1, RNF123, SLC2A8, SLC43A1, TROAP, UBAP2, USP20, USP7

Column: mmc6.xlsx-TableS5-Unnamed_134
Caption: with increased granularity. We performed MEGENA on the transcriptomic data corresponding to each sex (**Tables S5**)  Table S5. Female ferrets: MEGENA network module composition, related to Figure 4
Genes (31): ACSL1, AGO2, BSDC1, C11orf71, CDC34, CENPA, CENPQ, CNBP, CTNNBL1, CYP4B1, DUSP14, E2F2, ENDOD1, FAM149B1, GPT, H2AC25, HMBS, LDHD, NDUFB9, NFIX, PDAP1, PSMF1, PYY, RNF14, TRAIP, TUBB4B, UBAC1, UBXN6, UROD, USF2, ZNRD2

Column: mmc6.xlsx-TableS5-Unnamed_135
Caption: with increased granularity. We performed MEGENA on the transcriptomic data corresponding to each sex (**Tables S5**)  Table S5. Female ferrets: MEGENA network module composition, related to Figure 4
Genes (280): AASDHPPT, ABCA4, ABLIM2, ABTB1, ACER2, ACKR5, ACTC1, ACTG1, ADAMTS12, ADAMTS2, ADCY6, ADI1, AGAP1, AKAP12, AKAP6, AKIRIN2, ALG11, AMDHD1, ANGPT1, APBA1, APEX2, ARHGAP28, ARHGEF25, ARHGEF28, ARPC1B, ART4, ASB17, ATP6V1G1, ATP7B, AVIL, BABAM2, BCAT2, BCL2L10, BEND7, BRPF3, C16orf89, CACNG6, CALCRL, CALD1, CALY, CAPN5, CBLC, CCDC158, CCL14, CCN2, CCSAP, CD109, CD226, CD36, CD63, CD9, CDH5, CDYL2, CETN2, CFL1, CHDH, CITED1, CLEC1B, CLEC9A, CLIC4, CLU, COX5B, CSRP1, CUX1, CWC25, DCAF5, DCSTAMP, DENND1B, DENND2B, DPYS, DRG1, DYNC1I1, ECM1, EFCAB3, EFHC2, EGF, EHD3, EHF, ENPP6, EPDR1, ERBB3, ERBB4, ESAM, F9, FAM13C, FAT1, FBXO40, FEZ2, FHOD3, FLNA, FLT1, FMO4, FOXO4, FSCN2, GABBR2, GALNT1, GCHFR, GDE1, GNAS, GNAZ, GP6, GPM6B, GRID2IP, GTPBP1, GUCY1B1, HABP4, HK1, HLF, HPSE, HSD17B7, HYDIN, IFT20, ILK, INPP5A, IRAG1, ISCU, ITGB1, JAM3, KCNAB1, KCNJ5, KCNMB1, KCTD2, KDR, KDSR, KIF17, KLHL5, KRT78, LGALSL, LIMS1, LRRC8B, LRRC8D, LSM10, MAD2L2, MAML2, MAP1A, MAP3K19, MAPK6, MAST4, MCFD2, MEIS1, MICAL1, MICU3, MMP12, MMP19, MOSPD1, MPL, MRPS28, MSL3, MTA3, MTHFD2L, MYL9, MYLK, NAT9, NCK2, NCMAP, NECAB3, NFYA, NHERF4, NINL, NPAS4, NQO2, NUAK1, ORMDL3, P2RX1, PARVB, PBX1, PCDH9, PDE3B, PDGFD, PDLIM7, PDSS2, PDXDC1, PEBP1, PECAM1, PEX3, PHYHIPL, PLCB4, PLEKHA3, PLXNB3, PPBP, PPCDC, PPP6R3, PRIMPOL, PRKG1, PROS1, PTGR1, PTP4A2, PYGM, QSOX1, RAB11B, RAB38, RAB40C, RABGAP1, RAD54B, RAMP1, RBFOX2, RBMX2, RDH16, REEP2, REM1, REM2, RGR, RGS6, RHAG, RNF7, RPP30, RPRD1A, RTRAF, RUFY2, RXFP1, SCRN1, SDCCAG8, SEC14L5, SEMA5A, SERINC1, SERPINE2, SERPINF2, SH3BGR, SH3D19, SIPA1L2, SLA, SLC14A1, SLC22A16, SLC25A16, SLC25A33, SLC35D1, SLC4A8, SLC67A1, SLCO2A1, SMAGP, SMC1B, SMTN, SNCAIP, ST7, STAMBP, STOM, STRN4, STX18, STX2, SUSD1, SYN1, SYNJ2, SYT16, SYTL4, TAC3, TACC1, TCF12, TFPI, TGFB1I1, TIGD2, TIMELESS, TIMM8A, TLN1, TMTC4, TPM4, TRPC6, TRPM1, TSC22D1, TSPAN15, TSPAN5, TSPAN9, TUBA8, UBE2V1, UPK1A, UROS, USP38, USP43, VCL, VNN1, VPREB3, VPS50, VSIG10, VSTM2A, XPA, YBX3, ZDHHC19, ZDHHC4, ZER1, ZFR2, ZNF512

Column: mmc6.xlsx-TableS5-Unnamed_136
Caption: with increased granularity. We performed MEGENA on the transcriptomic data corresponding to each sex (**Tables S5**)  Table S5. Female ferrets: MEGENA network module composition, related to Figure 4
Genes (119): ABCB10, ABHD17C, AHI1, ARRB1, ARSL, ATF5, ATG9B, ATPAF2, B2M, BCAM, BMAL1, BSG, CACNB4, CAPN6, CD151, CD68, CFAP251, CGNL1, CIMAP1D, CIZ1, CLPTM1, COLGALT1, CORIN, CST3, CTIF, CTSC, DBI, DNM1, DRD2, EBPL, ECHDC3, EEF1A2, EMP1, ETNK2, FADS1, FBLN1, FBLN2, FBXO5, FBXO6, FBXW8, FGF1, FHL1, GFI1B, GIPC3, GJA5, GNPDA1, GOLM1, GP1BA, GP9, GPRC5B, HDC, HOGA1, HSD17B14, ILDR2, IQCK, ITGA2B, ITGB5, KIF18A, KLRB1, LIMK1, MAPRE3, MCEMP1, MFSD2B, MORN1, MPIG6B, NAGPA, NDFIP1, NIBAN2, NKD1, NOS3, NRN1, NT5C3B, PCYT1B, PKP2, PLA2G5, PRKAR1B, PRKD1, PROSER2, PRPH2, PTGIR, PTGS1, RASSF9, RBPMS2, RHOC, RORB, S100A6, SCD, SCP2, SDC2, SERPINH1, SFXN5, SH3BGRL2, SIAE, SLC38A11, SLC39A13, SLIT3, SLMAP, SMAD2, SORT1, SPNS3, ST6GALNAC6, STPG1, STXBP4, STYK1, SUCNR1, TAX1BP3, TCN2, TM4SF1, TMEM9B, TNNT2, TRAPPC5, TREML1, VPS41, VSIG2, VWF, WBP1, WEE1, WNK4, ZYX

Column: mmc6.xlsx-TableS5-Unnamed_137
Caption: with increased granularity. We performed MEGENA on the transcriptomic data corresponding to each sex (**Tables S5**)  Table S5. Female ferrets: MEGENA network module composition, related to Figure 4
Genes (61): ABHD4, ACADSB, AMIGO2, ARHGAP18, CACNA1D, CASK, CDC42BPA, CDS1, CDS2, CKAP5, CPB2, CRACD, CRIM1, DAPP1, DENND2C, DIMT1, DST, ECE1, EFNA5, EYA2, FBN1, FBXW11, GUCY1A1, ITGA6, KIF2A, KREMEN1, LAMC1, LPAR1, MCTP1, MTMR10, MTPN, MYL10, NCKAP1, NCOA7, NUB1, P2RY12, PCDH15, PDE5A, PDHX, PEDS1, PHLDB2, PIEZO2, PLEKHM3, PTPRJ, RAB3GAP2, RGS18, ROBO1, SH3KBP1, SMIM3, SNX32, SSH1, STON2, TAL1, TAOK3, TENM2, THBS1, TIMP3, TOM1L2, TPCN1, TRIM23, TTN

Column: mmc6.xlsx-TableS5-Unnamed_138
Caption: with increased granularity. We performed MEGENA on the transcriptomic data corresponding to each sex (**Tables S5**)  Table S5. Female ferrets: MEGENA network module composition, related to Figure 4
Genes (55): AASDH, ADRA1D, ANGPTL4, ANKRD33B, APPL1, BTBD19, CAVIN2, CEP152, CHCHD10, DGKQ, DOK2, EML2, EPOR, ERCC8, EVI5L, F2, F2RL3, FRMD7, GAS2L1, GPRIN2, GRAP2, GRB2, HEPHL1, HMG20B, HS3ST1, INF2, KCNK6, LIPT2, LYL1, MAFK, METTL8, MOB3C, PITPNM2, PODXL2, PPP1R14A, PRPSAP1, PRRX2, QNG1, RARRES2, RILPL2, RTN2, SDF4, SLC66A2, SMOX, SPRED3, ST3GAL3, TANGO2, TBC1D22A, TGFB1, TRAF3, TSPAN32, TUBB1, UBE2G2, WDR13, WIPI2

Column: mmc6.xlsx-TableS5-Unnamed_139
Caption: with increased granularity. We performed MEGENA on the transcriptomic data corresponding to each sex (**Tables S5**)  Table S5. Female ferrets: MEGENA network module composition, related to Figure 4
Genes (40): ALDH1A3, ATP1B3, BLTP3B, BPNT2, C1orf21, CAMKK1, CD46, CD55, CORO1C, DEGS1, DOCK5, DUSP10, EGLN3, F5, FMN1, FOXO3, GSK3B, GSKIP, HACD4, IL17RB, ITGB1BP1, LAMA4, LRRFIP2, PIK3CB, PLIN2, POLR1E, PRKAA1, RALGPS1, REPS2, RTN3, SLAIN2, SLC30A9, SLC40A1, STXBP5, TM6SF1, TMEM45A, TMEM59, TNFAIP1, TRIP10, ZFAND2A
